Paper: PMC9540194
Source: Rummagene, which extracts columns of genes from supplementary tables. Genes are given as human symbols even where the study used another organism, and not in the table's order.

Column: Table1.DOCX-1-Supplementary_Table_2_Details_of_the_instrumental_variables_selected_for_alcohol_consumption_4
Caption: Click here for additional data file
Genes (5): ADH1B, ALDH1A1, ALDH1B1, ALDH2, GCKR
